Paper: PMC6146105
Source: Rummagene, which extracts columns of genes from supplementary tables. Genes are given as human symbols even where the study used another organism, and not in the table's order.

Column: Table_4.XLSX-Hoja1-Unnamed_1
Caption: of 387 probes were found upregulated and 81 downregulated (p-value < 0.05; Supplementary Table **S4**)  Click here for additional data file
Genes (402): DRC5, AVPR1B, ZNF10, NLGN4Y, RBM27, ZNF155, WDR74, ZNF704, PDAP1, SLC2A5, COX19, MSANTD2, ZNF576, KANK3, DNMT3B, ZHX3, ZFYVE27, TUBGCP3, TMEM214, EPHA8, IGSF9B, CRP, RBM5, PNMA8B, ENPP7, GRK2, C16orf54, SMNDC1, SFRP5, RANBP17, SDR9C7, PRR15, PDE6B, PLAG1, CHERP, HASPIN, PGC, TMEM74B, EML5, NDRG2, DMAP1, MTURN, PHF7, POLL, HSD11B1L, BCL2L14, DKK3, HEATR1, PPP1CB, NMUR1, SAMD14, MLXIPL, GUCA2A, DEFA5, UBE3A, RBFOX2, CIMAP1C, AKNAD1, ZNF561, KRTAP4-3, TNFRSF10D, CIMIP2B, C3orf38, CRYGC, CPPED1, SLC2A12, GLYATL3, ACAD8, OR4C15, ERG, IRAK2, HOXB3, PI16, DCD, GHRHR, SLC38A9, ATF7, PRKAG3, KCNH6, PIGL, NRSN2, CORO2B, PIH1D1, ENTPD6, HSF4, PLAUR, CYP7A1, TP53RK, EMX1, ZSCAN2, ETNK1, B9D1, PXN, PITPNM3, CALCOCO1, TENM1, CDK19, MCTP2, SLC22A5, ZNF440, KCNH8, OTOR, APOBEC4, SCRT1, TBCC, FBXL12, CHRNB3, TOX2, BCAP29, ATPAF2, CER1, LCE3C, IFNA4, CETP, ACHE, IL5RA, ASPH, ZP2, PRELP, PKD1L1, SPEM1, ARHGEF12, SRGAP3, EHMT1, YME1L1, VWA7, TRMT10B, DFFB, GAS1, RABGAP1, NINL, NUDT11, AMELY, SLC22A6, ZFAND2B, GIP, SOX11, TRMT9B, BPIFB4, MB, FGB, HSF2, TIA1, LGMN, IL19, CTHRC1, DBF4, AMBP, ATAT1, FAM163A, SKIC8, DNM1, MFSD2B, RBM20, SH3TC1, STC1, SEMA6D, KLK10, COL13A1, PRP4K, IFNGR1, FAM76B, DPH6, DPYSL4, COX18, PDZD7, PCF11, SARDH, ZP1, BTN2A2, MAGEB1, OR51F2, LPCAT3, NR4A2, SYT5, DHCR24, HOXB13, FLVCR1, SLC22A10, PSG6, USPL1, CFAP65, KRTAP5-4, RSPH14, TG, SLCO5A1, AMER2, DCUN1D3, LAMP2, ALPK2, OR10G4, HAL, FGF19, AJAP1, ULK4, SHISAL2A, CNBD2, KIF26B, CARMIL2, ADH1A, MPZL1, FGF12, IL7, C10orf120, FAM204A, DUOX1, NDUFA13, HAND1, SLC10A5, AMT, PTGDR2, TTC16, KCTD15, MKNK2, FGD4, ZMIZ2, NDST3, LMO4, DLL1, PIGZ, CHTOP, ZNF23, MPP2, ATP23, CHRNB1, ADPRHL1, B3GALT5, METTL24, TMEM229B, MAFB, RBM48, RUNX1T1, RPP14, KCNK5, CDKN3, PLAGL2, FGFR4, DMRT1, SNX7, IRGC, ZNF649, ITIH6, BRF1, CYRIA, NGFR, CCDC106, TWSG1, COL1A1, ZNF483, INSYN2B, GLP2R, PRR32, KMT2E, ASGR2, CASKIN1, MEOX1, MAP3K8, SLC22A13, OPRK1, DTX3L, ACSL4, LMO2, SYPL2, TP63, LRRC4B, OSBPL11, FFAR1, VASP, GAS2L2, ATRNL1, SORBS3, TIPARP, GPX6, NHLH2, SPDYE2B, SLC26A1, CREB3L4, NAV2, MXD1, PTPRN, CABLES1, MEPE, OR10A2, KCNK3, CRMP1, DBF4B, RD3, RETNLB, CPNE6, TNNT1, OCM, CCNL1, TMC2, YY2, PRODH, LRFN3, SCN2A, ZNF200, SMG7, GABRB2, PGAP1, PARPBP, NOS1AP, CADM3, CTPS1, SP110, C4orf51, ZBTB26, KLRG2, HUWE1, GAS2L1, DLX3, TM7SF2, ATF1, SNX20, NUP58, DPPA4, SAXO5, GTSE1, LACTB, SH2D6, HIP1R, HIF3A, GALNT17, SLC13A4, ANAPC11, COA3, SAXO6, BCL6B, NOS3, ARHGAP33, ANXA8, CDH8, BMP7, WDR93, NTN3, CNNM1, ZNF423, TBC1D30, FILIP1L, SARS2, ACER3, SLC30A8, FOSL2, ANKRD33, MEP1B, MYO15A, MOGAT2, UBE2W, ISYNA1, RFX4, MED31, AGXT, MAP4K3, BTBD2, SCAF1, SUN5, WSB1, MAPK4, RIMKLB, ZBTB4, DZIP1L, BANP, OR51F1, IL17RE, TOM1L2, PSMD8, LTK, ZNF248, ETV3, NUP43, RLIM, C15orf40, ECE2, ATP4A, PKNOX2, SULT1C3, PHF23, C20orf96, USB1, OR6Q1, FAM181A, ARHGAP6, TIE1, PREB, KDM4C, OSBPL6, ACADL, COL11A1, MAGEC3, CEACAM19, VNN2, PYCR3, SPARCL1, SEL1L2, PRPH2, DUOXA2, C21orf58, RIN1, TMIGD1, METTL27, WIZ

Column: fmicb-09-02166.nxml--Gene
Caption: patients included in the study. A summary of the results is detailed in Table **3**  Differential gene expression (by RT-qPCR) in breast milk SC (n = 17) and in blood mononuclear cells (n = 19) from women with mastitis between day 0 and day 21 (post-intervention) with the probiotic L. salivarius PS2GeneSTC1PLAURIFNGR1VASPIL19IFNA1DCD
Genes (5): IFNGR1, VASP, DCD, STC1, IL19

Column: fmicb-09-02166.nxml--Unnamed_0
Genes (7): VASP, IL19, STC1, IFNA1, PLAUR, DCD, IFNGR1

Column: Table_3.XLSX-Hoja1-Unnamed_1
Caption: (p-value < 0.05) of which 309 were upregulated and 1,068 were downregulated (Supplementary Table **S3**)  Click here for additional data file
Genes (1014): UBR7, DENR, ZNF285, GK3, PSME3, RMDN1, FBLN5, GFRA1, CRYAB, KIAA1143, SIPA1L1, FBXO42, AREL1, AKAP7, LTC4S, MACF1, CIAO1, CACNA1B, EIF2S1, CFAP263, MYO6, GARIN1B, GATAD1, TSLIG3B, SPTY2D1, OR12D3, MXI1, SDCCAG8, SF3A3, RAB28, SLC25A15, PPM1H, WWTR1, CLASP2, PDCD2, PIAS2, IFNA6, EFNA3, NUCKS1, THRA, ARHGAP26, LYRM7, SH2B1, CTSF, BAG1, SEC31B, MBD1, CAVIN2, TMOD2, FAAP100, FAM217B, PRKCG, ABITRAM, SMARCE1, SDK1, ZNF322, RAB22A, CUL3, UBQLN1, C5orf24, TTC19, DEFB126, RHBDD1, GRSF1, AHSA1, ZNF608, TRAF3IP3, SUMF2, MSH2, STAM2, PPFIBP1, GRAMD1B, ZNF32, MTFR1, SRP72, ERC2, SCAI, ERH, DCAF17, PGAM5, KRABD5, LAMTOR3, DZIP1, PAK2, STMN1, KCNJ2, KLHL12, MB, GAS1, RIOK2, MLYCD, CSTF2T, TCP10L, SERPINA3, DNAAF5, UBXN10, NIPSNAP2, CCDC170, YBX3, FUBP3, KPNA1, MAPT, WDR76, DST, CAMK2G, CDK1, SLC9A5, FBXW9, CFAP298, IMPDH2, COQ5, COA5, MAMDC4, ADARB2, TEP1, ECHDC2, CSRNP1, MED20, ZRANB2, SNRPE, CHUK, C12orf43, IL13RA2, BRMS1L, IFT38, SLC35E1, ANAPC7, MAPKAP1, MED22, EFCAB7, PCDHA3, SLC13A1, GAL3ST1, BCL2L13, RAB6D, SUDS3, BANP, BFSP2, TPD52, ABI3BP, ITPR2, ALDH5A1, C1orf56, XYLB, LMOD1, WDR45B, INTS14, EIF2B1, ETFDH, C1QTNF7, PARP2, SAMD5, IQSEC1, HGSNAT, FADS2, AMMECR1L, SGCE, WNT5A, SMC1A, NUDT21, MED16, SOX7, SENP3, TPRG1L, AHI1, SAXO6, CCT6A, DEPTOR, ITSN1, GNAI2, PREPL, CDIN1, SHC1, CDKN2B, ACP2, PCBP2, RCC2, SERPINA7, NKAPL, GEMIN4, CALML4, CDC25B, DMRTB1, NAB2, FOLR3, SPOPL, ZNF681, AHCTF1, UBE2K, SPOP, DENND5A, ACADVL, BAG5, OR1J2, FGFBP3, CMTR1, JADE1, ENGASE, DTWD1, ZNF480, SPEF2, MAK16, CFAP36, LYRM2, PDS5A, DRC9, MAPK8, SPATA2, H2AZ2, IPO13, TMEM144, FGF1, DDX51, USP14, FAM204A, PLPPR3, TBC1D13, OR4D1, FCAR, ZNF283, ZNF333, CAMK1, PDE8B, FFAR4, TCEA3, ACOT12, ACBD5, MTMR3, SPARC, CLU, STAB1, CES2, IKZF4, ETF1, WLS, PCGF3, DSPP, CFP, ANKH, PDIA5, RIC3, ZC4H2, LCE6A, BRCC3, LZTFL1, ANKRD54, APOA1, SEC61A2, CACNA2D4, PTCRA, BBX, DMTF1, SLC30A9, RUNX1T1, CCDC177, SF3B3, MYO5B, PRPF40A, SHE, FAM168B, BEST1, CDC14B, PLEK2, SDCBP2, DMAC2, SVOPL, ZC3H12A, ESR1, DNAJA1, XPNPEP3, POMC, MEAK7, GLUD2, PTPN3, FBXW11, GSG1, SHISA6, SNU13, SUFU, PAX8, UBE2E3, PPCS, LMX1B, NUP88, RNF8, CEP41, LRRC57, EZH2, SLC4A10, TUBG2, NELL1, CYP19A1, HTR3A, TTC31, SCNN1D, PCNX2, CYB5R2, SLC16A7, CPSF6, MTERF4, AKAP6, RBM14, OGFRL1, COL4A5, PPM1G, ATPSCKMT, NCOA2, NKAIN2, ZZZ3, RNF4, PUS7L, STARD8, GPR148, BBOF1, SSU72, B3GAT2, HPCAL4, TLE2, FAM107B, GBA1, ZNF577, DCAF8, DMAC1, POLR1E, HMGB1, BET1, PDLIM7, MAX, EXTL2, ALDH18A1, ZNF706, SYNCRIP, SMIM14, PRKACA, PDE6B, GORASP2, CTNNBIP1, GLTP, ZFAT, KIFAP3, HLCS, SNRNP27, DYM, VPS26C, TRAF7, PKIB, TTLL3, TIMM9, COLGALT2, MMP16, PKMYT1, HDHD2, ATP6V0E2, SNAP23, ACKR3, PRKAR2A, CACUL1, MMGT1, IP6K1, DNAL1, WRAP73, WNT3A, TRIM6, DUSP28, EFCAB11, PDSS2, EIF4EBP2, FMNL1, LAPTM4B, OSCP1, SLC25A27, ZSCAN5A, ETV1, AKR1C2, MTMR12, SIGLECL1, ERMP1, TRIM54, CD300LD, MXRA7, KLC4, BCL9L, NFKBIE, LMO4, HAMP, GALC, CEP350, GPR155, MINAR1, VAMP7, CD80, MBTPS1, TTYH3, RGS4, WBP11, FADS6, ACAA1, RTCA, RPTOR, PLEKHG4, ERO1B, ERICH5, NUDT13, MIEF1, MRPS25, CBR4, ARHGAP29, VPS37C, CTPS2, SPTSSA, EIF3L, PNPO, CRLS1, RYR3, WDR19, THUMPD3, NCCRP1, CYP3A4, PRKACB, BRI3, ZNF268, C14orf93, MAPKAPK5, ZNF559, CYRIA, PSORS1C2, ZNF589, GOSR2, GANC, TTL, CDHR3, TBKBP1, PCDHB2, AFF3, YDJC, HAGHL, KDM5C, ZRANB1, DMRT1, ARL5A, PGGT1B, VWA1, ECHDC1, KLRG2, NTN4, RBMS2, GABRP, LAPTM4A, ADAMTS3, TKT, CYB5B, ZNF774, NACC1, SLITRK5, TOMM70, BNC2, FGF17, ALKBH5, MSTO1, NAA15, CCNO, HSPD1, SNX7, MKKS, TRMT11, HOOK3, POSTN, POT1, ADCY4, WFDC9, PGS1, OPA1, ATG13, TNKS, PDK1, DCAF16, AKR1C1, SLC12A3, PTK2B, HNRNPA0, SYNPO, BUD13, SYCP2L, SMYD3, PDILT, VPS41, CREB5, AGA, HUWE1, KIAA1191, RFXAP, NEBL, SUGCT, UBE2Q1, MYF5, XPA, CYCS, LGALS8, SMAD5, SPINK4, PDGFA, C6orf89, ZSCAN9, MED29, LDAF1, DRC8, WDR5, PCP4, C2CD4A, TDG, FOXN3, GRK3, PBRM1, SNX19, AKAP17A, ZFPM1, MCM8, FAM120A, HNRNPR, OR10K2, PIGZ, PHYH, ANKDD1A, COL4A2, FYRD1, KLHL27, EEF1AKMT1, ARHGEF1, PGCKA1, COP1, PTGER3, RBM11, ASCC3, KLRC1, RCBTB1, SNAPC3, ZNF669, SERBP1, RANBP17, PDCD6, METTL9, PIGH, TDRKH, HNRNPA1, FAM221B, MLF1, ZNF28, GRIA2, MLPH, LOC730098, PEF1, DORIP1, TIMM8A, POMT2, ERG, HAUS5, ZCCHC7, ANKRD42, NEIL2, CTTN, LDLRAD3, GGCT, TP53RK, TSPAN10, GTSE1, KHDRBS1, HFE, LAMB2, SIGLEC10, RWDD4, XPR1, LRPPRC, ATP2C1, C2orf68, GUCY1B1, EARS2, NRXN1, STAB2, GLS2, RPL7L1, CNKSR2, DHX16, NUDT11, GDPD1, ZHX3, DMAP1, ZNF239, ELP1, RBM12, SERTAD3, MAML2, ZNF292, ZNF260, SCN3A, PLD4, PMFBP1, DDX19A, ARMCX5, CASKIN1, GUCD1, SLC25A26, SYN3, MRPL32, ZNF419, SLC36A1, TFEB, ZNF428, RPA1, PNO1, RAD1, HSDL1, PROSER1, FBXL17, BFSP1, TRNT1, CCDC89, CCNB1IP1, TBC1D5, NMT1, TNIP3, LTV1, FGD2, CREB3L2, CNN2, C8orf48, INHBB, BCAS3, TVP23A, ENTPD5, MCM3AP, DNAJA3, TMEM161B, ZNF121, ANAPC13, BSG, CCDC93, PXMP4, GLYR1, LMBR1L, TBX19, PCDHGC4, TRIOBP, RIMS1, TFCP2, AK2, RGCC, TMC6, ENTR1, MDM2, EAF1, FAM174B, LHFPL1, DDX54, PML, PXDNL, CYP4F3, ZNF568, WDR46, F5, SLC17A4, VPS36, DTNB, ELAVL1, ZNF576, PIP, MOB3B, SCML1, PSIP1, PLA2G12A, DDX50, FBXW2, GATAD2A, RALGPS1, HIF1AN, USP9X, GPR107, ZNF33A, EFNA5, ISCU, RBBP4, KCNAB1, BCAS4, PLEKHA3, GSPT1, CRABP2, GULP1, RHEB, GRK4, FAM20B, RAB6A, VTCN1, HMGN1, ARHGAP35, C9orf152, WASF3, DBF4B, ICAM4, WDFY2, KIF3A, SAMD13, ABHD8, RPS6KC1, CD1E, ICA1, ATP1A2, GRIK1, DMXL1, EPB41, THNSL1, TRIM68, PSTK, PABIR2, PSMF1, SPIN3, MIB1, ETNPPL, SEH1L, SCOC, MTURN, USP30, PSME3IP1, POLR1A, MYO1D, ZNF510, LRRC2, EIF4E, SPRN, WSB1, NOP9, C6orf120, NUS1, PLEKHH1, METTL24, AHCYL2, RNF135, CCNK, SPIN1, KCNIP2, GUCA1B, DUXA, ADGRF4, PITPNA, TRMT9B, LSM14A, ZNF169, PADI6, C7, VPS13B, EFCAB6, METTL1, ITPKB, PRPF19, TDP1, NPLOC4, ARIH2, AP3B1, MPZL1, MTRF1, SPICE1, C2orf69, SATB2, PLAGL1, CYP2S1, PPP1CB, OR6K2, PIGX, PRDX6, PIP4K2C, PRMT3, MEIS1, SEC24A, FAM120B, IFT81, CADPS, DENND11, SSR3, ZBTB14, USP46, TPM1, TIMM21, MYO19, ETV2, TRPM4, LRRC4, RTF1, ANGPTL3, GDF6, GAD1, DEFA5, SRSF3, AKAP13, DCAF11, BZW2, CD59, TMBIM6, XPO5, SMIM15, AXIN2, ZNF768, USP21, PEX3, NDRG1, MRPL57, BCCIP, COPS8, NSF, NAA50, SUB1, USP45, FASTKD2, SLC2A6, SRSF6, CD6, CREBL2, PIGA, UTP11, CNTROB, PSMC1, RGL3, TEX47, SKAP1, CCDC191, EPM2AIP1, SERAC1, CASP2, OXGR1, EI24, SAXO2, GATAD2B, C1orf105, NUP58, S100B, SEPHS1, SYNE1, FANCF, CDT1, SRSF8, PAQR6, RERG, DNMT3A, OR6P1, SVIP, RRH, PATL1, DLG2, KCNK15, APPBP2, ZSCAN30, TMPRSS3, COX15, C7orf33, ZNF365, CYP3A7-CYP3A51P, NADK2, CST3, POC1B, FCRL5, DNAL4, ARHGEF28, TMEM154, STRAP, TMPRSS7, CISD1, ZNF146, ASB13, PDLIM5, TTC12, EEF1A1, OR10V1, RNF145, MCAT, ZNF195, PAXBP1, ALG2, BLCAP, MAP4K2, EBPL, CD2BP2, NFATC2IP, BIVM, TMEM184C, RAB7A, TBC1D9B, NOLC1, SAMD12, DCAF5, ADGRV1, ZNF561, NR1I3, ZNF418, ACTL7B, HRH1, ESRRA, ZNF664, ADGRG2, NTAQ1, TBCD, CSAG1, ACSL4, PSPH, UGGT2, AIMP1, NUBPL, TRIM44, KYNU, STAP2, ZSCAN31, ZNF345, EEF1AKMT2, ZNF641, FOSL2, MYOM1, ZNF22, DHX32, GDAP1L1, ATG16L2, IMMT, CD164, PHKA2, RPAP1, PGC, APOBEC3F, SAR1A, PLA2G1B, RTP3, NRK, MICAL3, URI1, ZC3HAV1L, MRE11, MED14, PLCE1, NKAPD1, CBX5, PCID2, KBTBD3, NFIC, MPP7, SAMD9L, CCNY, OR51I2, SYAP1, ZFP62, TASP1, CMPK1, USO1, LIF, LDLRAP1, AFF1, LETM1, N4BP2L2, WDR3, ANKRD28, KPNA6, PTCD2, MUC12, TBL1X, HS6ST3, RAPGEF3, DDX18, SUPT7L, NUDT15, MTFR1L, NDRG2, CIDEB, POLR1G, PPP6C, RNF213, UCHL5, KCNK3, MLEC, RABL6, NCBP2, TOMM20, VTI1B, NAPG, OCEL1, ENSA, RRP1B, NGRN, WNT3, CASC3, UBAC2, SCARA3, PCDHB3, FRMD6, LIMK1, ADD3, PPAT, NOP14, HNRNPU, ATP5IF1, FBXO46, APH1B, MID1, TSN, EPHB2, SLC30A8, CLEC16A, STK35, PSPC1, EML1, CFAP157, ERBB2, ASS1, PSMC5, PAICS, ADSS1, VSIR, API5, IPO8, MAL2, EMID1, PAPOLA
